Source: Rummagene, which extracts columns of genes from supplementary tables. Genes are given as human symbols even where the study used another organism, and not in the table's order.

Genes (543): ADAM12, ADAMTS12, ADAMTS2, ADAT2, AEN, AGT, AHCY, AJUBA, ALDH4A1, ALKAL1, ANKRD13B, ANLN, ANXA3, APCDD1, APLN, AREG, ARID3A, ASB9, ASCL2, ASIC1, ASPHD1, ASPM, ATAD2, ATP11A, ATP6V1C2, AUNIP, AURKA, AXIN2, AZGP1, BGN, BIRC5, BLACAT1, BMAL2, BMP4, BMP7, BOP1, BRCA2, BUB1, BYSL, C2CD4A, C6orf15, CA9, CAD, CADPS, CBFB, CBX2, CBX4, CBX8, CCDC85B, CCL20, CCL24, CCN4, CCNB1, CCND1, CCNE1, CCNF, CCNO, CCNP, CCT6A, CD44, CDC25B, CDC45, CDC6, CDCA3, CDCA4, CDCA5, CDCA7, CDH3, CDK1, CDK4, CDK5RAP3, CDKN2A, CDKN3, CEBPB, CEL, CELSR1, CELSR3, CEMIP, CENPA, CENPF, CENPH, CENPI, CEP55, CEP72, CFAP263, CGREF1, CHI3L1, CHPF, CHTF18, CIMIP2C, CKAP2, CKAP2L, CKMT2, CKS2, CLDN1, CLDN2, CMSS1, COL10A1, COL11A1, COL7A1, COL9A3, COMP, CPNE1, CPNE7, CPXM1, CRIPTO, CSE1L, CST1, CST2, CTHRC1, CXCL1, CXCL11, CXCL2, CXCL3, CXCL5, CXCL8, CYP2W1, CYP4X1, DACH1, DBNDD1, DCAF13, DDIAS, DDIT4, DDX21, DEFA6, DGAT2, DHCR7, DIAPH3, DKC1, DKK4, DPEP1, DSCC1, DUSP14, DUSP2, DUSP4, E2F1, EBPL, ECT2, EDAR, EEF1AKMT4, EFNA3, EGFL6, EIF2S2, EIF4EBP1, ENC1, ENGASE, ENTR1, EPHB3, EPHX4, EPOP, ERCC6L, EREG, ERICH2, ERP27, ESM1, ETV4, EVA1A, EVPL, EXO1, EXOSC4, EXOSC5, EZH2, FABP6, FAM111B, FAM89A, FAP, FASN, FBXO41, FERMT1, FGF19, FGFRL1, FJX1, FKBP10, FOLR1, FOSL1, FOXA2, FOXQ1, FUT1, FXYD5, GABRE, GALNT6, GDF15, GDPD5, GGCT, GINS1, GJB3, GJB4, GJB5, GNG4, GNL3, GOLT1A, GPR143, GPR157, GPT2, GRAMD1A, GRB7, GRHL3, GRIN2D, GTF2IRD1, GTF3A, GTPBP4, GZMB, H1-4, H1-5, H2AC12, H2AC25, H3C2, H4C2, H4C3, H4C4, H4C5, HAGHL, HELLS, HES6, HILPDA, HJURP, HMGA1, HMMR, HOMER1, HOXB8, HS6ST2, HSF4, HSPD1, HSPE1, HSPH1, HTR1D, IARS1, IER5L, IFITM1, IFT56, IGFL4, IL11, IL1RN, IL20RA, IL23A, IMPDH1, INHBA, IQANK1, IQGAP3, IRAK2, ITGA2, JAG2, JPH1, KAT2A, KCNN4, KIAA1549, KIF14, KIF18B, KIF20A, KIF23, KIF2C, KIF4A, KIFC2, KLK10, KLK11, KLK6, KLK7, KPNA2, KRT17, KRT23, KRT6B, KRT80, LAPTM4B, LARGE2, LCN2, LDLRAD3, LEF1, LEMD1, LGR5, LHFPL7, LIF, LMTK3, LRP8, LY6E, LY6G6D, LYAR, LZTS3, MACC1, MAD2L1, MAPK15, MCM10, MDFI, MELK, MET, METTL1, METTL26, MEX3A, MFAP2, MFSD12, MLXIPL, MMP1, MMP10, MMP11, MMP3, MMP7, MRGBP, MROH6, MRPL17, MSLN, MSX1, MSX2, MTHFD1L, MTHFD2, MYBL2, MYC, MYEOV, MYOM3, NAA10, NANOS3, NANP, NCAPG2, NEBL, NECTIN4, NEK2, NELFCD, NFE2L3, NKD1, NKD2, NKRF, NMB, NME1, NME2, NMU, NOP16, NOP56, NOP58, NOTUM, NPM3, NQO1, NT5DC2, NTMT1, NUDCD1, NUF2, NXT1, OLR1, OR2I1, ORC6, OSBPL3, OTUB2, PABPC1L, PACC1, PAFAH1B3, PAICS, PALD1, PAQR4, PBX4, PCSK9, PDCD2L, PDRG1, PDX1, PERP, PGGHG, PHLDA1, PHLDA2, PITX1, PKMYT1, PKP1, PLAU, PLEKHG4, PLEKHN1, PLEKHS1, PLXNA1, PMAIP1, PMEPA1, PODXL2, POLR1B, POLR1C, POLR1G, POP1, POU5F1B, PPAT, PPBP, PPM1H, PPP1R35, PRKDC, PRMT3, PROX1, PRR11, PRR36, PRR7, PRSS2, PRSS22, PRSS33, PSAT1, PSPH, PTK7, PTP4A3, PTTG1, PUM3, PUS1, PUS7, PYCR1, PYCR3, QSOX2, RAB5IF, RAE1, RASSF10, RCN1, RECQL4, REG1A, REG3A, RFC3, RGS16, RHPN1, RIPK2, RNF183, RNF43, RPL22L1, RPP40, RPS10, RRM2, RRP12, RRP9, RRS1, RUVBL1, S100A11, S100A2, S100P, SALL4, SAPCD2, SCD, SCML1, SERPINB5, SERPINE1, SFRP4, SFTA2, SHH, SHMT2, SHROOM4, SIM2, SKA3, SLC12A2, SLC17A9, SLC22A3, SLC2A1, SLC35D3, SLC38A5, SLC39A10, SLC4A11, SLC5A6, SLC6A14, SLC6A20, SLC6A6, SLC7A11, SLC7A5, SLCO1B3, SLCO4A1, SMKR1, SMOX, SNAI1, SNRPB, SNTB1, SORD, SOX4, SOX9, SP5, SP6, SPINDOC, SPNS2, SPP1, SPTBN2, SQLE, SRMS, SRPX2, STC1, STC2, STRA6, STRIP2, STX1A, STYXL2, SULT1C2, SULT2B1, SYT7, TACSTD2, TAF1D, TARBP1, TCF7, TCFL5, TCN1, TEAD4, TEDC2, TESC, TGFBI, TGIF2, THBS2, THEM6, TIMP1, TLX1, TMEM132A, TMEM97, TMPRSS13, TMPRSS3, TNFRSF12A, TNFSF15, TNFSF9, TNS4, TOMM34, TOP1MT, TOP2A, TPX2, TRAF5, TRAP1, TRIB3, TRIM29, TRIP13, TRMT1, TROAP, TTK, TTYH3, TWNK, UBE2C, UBE2S, UBE2T, UHRF1, ULBP2, ULBP3, UNC5CL, UNC93A, URB2, UTP14A, VEGFA, VSNL1, VWA2, WDR4, WDR43, WDR72, WDR77, WDR90, WNT11, WNT2, XKRX, XPO5, XPOT, XRCC2, YDJC, ZC3HAV1L, ZIC2, ZMYND19, ZNF121, ZNF239, ZNF692, ZNRF3, ZP3
Column: 41598_2025_1680_MOESM1_ESM.xlsx-Sheet1-Supplementary_Table_1_Complete_list_of_all_genes_used_to_screen_tumor_antigens

Genes (62): ADAM12, ADAMTS12, ADAMTS2, ASPM, ATAD2, ATP11A, AXIN2, BMAL2, BRCA2, BUB1, CAD, CADPS, CBX8, CELSR1, CELSR3, CEMIP, CENPF, CKAP2, COL11A1, COL7A1, CPXM1, DIAPH3, ECT2, ENC1, EVPL, EZH2, FASN, GTF2IRD1, INHBA, IQGAP3, JAG2, KIAA1549, KIF14, KIF4A, LZTS3, MACC1, MCM10, MET, MTHFD1L, PLXNA1, POP1, PRKDC, PROX1, PTK7, PUS7, RNF43, SALL4, SHROOM4, SLC12A2, SLC39A10, SLC4A11, SLCO1B3, SOX9, SPTBN2, STRIP2, STYXL2, THBS2, TOP2A, TTK, URB2, WDR72, WDR90
Column: 41598_2025_1680_MOESM1_ESM.xlsx-Sheet1-Unnamed_2; 41598_2025_1680_MOESM1_ESM.xlsx-Sheet2-Supplementary_table_2_Hazard_Ratio_HR_scores_and_their_p-value_for_all_62_genes

Genes (63): AGTR2, ANGPTL1, ANGPTL7, CCR6, CDNF, CKLF, COLEC10, CRLF3, CXCL5, DEFB106A, DEFB108B, DEFB110, DEFB114, DEFB116, DEFB118, DEFB125, DEFB129, DEFB131A, DEFB131B, EPGN, FABP12, FABP9, FGF14, FSHB, FSHR, GCG, GNRH1, GNRHR, GPHB5, GPR17, GPR32, HTN3, IAPP, IFNA2, IFNA21, IFNA5, IFNA6, IL20, IL3, IL5, IL9, INSL6, MCHR2, MSTN, NAMPT, NFAT5, NOX3, NTS, NUDT6, OPRM1, OSTN, PDK1, PMP2, PTH, RXFP2, SPAG11B, TACR1, TGFB2, TNFRSF11B, TRHR, TSHB, TSHR, WNT5A
Column: 41598_2025_1680_MOESM1_ESM.xlsx-Sheet4-Supplementary_Table_4_list_of_genes_present_in_each_modules

Genes (129): ABCC4, ACTG1, ACVR1C, ACVR2A, ACVR2B, ADRM1, AHNAK, AIMP1, AP3B1, ARAF, BCL10, BCL3, BID, BMPR1A, BMPR2, BRAF, CANX, CASP3, CBL, CBLB, CBLC, CD320, CDC42, CHUK, CLDN4, CMTM4, CMTM6, CNTF, CREB1, CRIM1, CYLD, DCK, DDX17, ECD, ECPAS, EIF2AK2, ERAP1, ESRRA, GMFB, GRK2, GRN, GSK3B, HMGB1, HNF4G, HRAS, HSPA4, IFITM1, IFNAR1, IGF1R, IL13RA1, IL17RC, IL6ST, INSR, IREB2, JAK1, JUND, KITLG, KRAS, LANCL1, LGR4, LIMS1, LMBR1, MALT1, MAP2K1, MAP2K2, MAPK1, MAPK14, MAPK3, MAPK8, MET, MIF, MYDGF, NCK1, NEDD4, NENF, NFYA, NFYB, NR1D2, NR1H2, NR2C1, NR2C2, NR2F6, NRAS, PAK2, PDF, PGRMC2, PIK3CA, PIK3R1, PLSCR1, PPARA, PPP3CA, PPP3CB, PPP3R1, PPP4C, PRDX2, PSMC3, PSMC5, PSMC6, PSMD1, PSMD5, PSMD8, PTK2, PTPN11, RABEP1, RAF1, RFXANK, RFXAP, RNASEL, RORA, S100P, SEMA3A, SEMA3C, SEMA5A, SEPTIN7, SORT1, SOS1, SOS2, SP1, TANK, TBK1, TGFBR1, TGFBR2, TLR4, TNFRSF14, TOR2A, TRIM5, UBR1, UNC93B1, ZC3HAV1
Column: 41598_2025_1680_MOESM1_ESM.xlsx-Sheet4-Unnamed_1

Genes (51): APLN, BDNF, BPIFB2, CALCR, CD70, CD81, CGB1, CLCF1, CLEC11A, CSF3, EPOR, ESR1, FGF2, FGF5, GDNF, IL13RA2, IL17B, IL31RA, IL36B, IL36RN, LIF, LTBP3, MCHR1, NDP, NMB, NR0B1, NRG1, NRG2, PGR, PI3, PLTP, PLXNB3, PRKCA, PSMD2, PTX3, RAC2, RAET1G, REG1A, SEMA4F, SEMA7A, SHC3, STC1, TAFA3, TGFB1, TNFRSF10A, TNFRSF10B, TNFRSF10D, TSLP, VEGFB, VIM, ZYX
Column: 41598_2025_1680_MOESM1_ESM.xlsx-Sheet4-Unnamed_3

Genes (96): AGRP, AMBN, AMHR2, AVPR1B, AZU1, BPIFA3, BPIFB3, BPIFB4, BPIFB6, CELA1, CGB5, CGB7, CLEC4M, CMTM5, CRHR2, CRLF2, CSH1, CSHL1, DCD, DEFB113, DEFB115, DEFB123, DEFB126, DEFB128, DEFB132, DEFB136, ENDOU, ESRRB, FGF17, FGF8, FIGNL2, GH2, GHRHR, GHSR, GLP1R, GNRH2, GPHA2, GPR33, HTR1A, HTR3B, HTR3D, IFNA14, IFNA4, IFNB1, IFNL1, IFNL2, IFNL3, IFNW1, IL13, IL19, IL26, IL27, IL31, IL38, IL9R, KIR2DL3, KIR3DL1, KIR3DL2, KIR3DL3, LACRT, LCN10, LCN6, LCN8, LCN9, LHB, MC2R, MC3R, MC4R, MLNR, MPO, MTNR1B, NCR2, NMBR, NOX5, NPPB, NR2E3, NRG3, NTF4, OPRL1, PGLYRP1, PPP3R2, PPY, PRLH, QRFP, RXFP3, S100A1, S100A3, S100A7A, SFTPA1, SFTPA2, SFTPD, SPAG11A, SST, STAB2, TCHHL1, WFIKKN1
Column: 41598_2025_1680_MOESM1_ESM.xlsx-Sheet4-Unnamed_4

Genes (58): ACKR2, AGT, AGTR1, ALB, ANGPTL3, APOH, APOM, AQP9, AR, AVPR1A, AZGP1, BMP10, C3, C5, C8G, CCL16, CRABP1, CRP, DEFB1, EPO, FCN2, FGA, FGF21, GCGR, GDF2, GHR, HAMP, HJV, HRG, INHBC, INHBE, KLKB1, KNG1, LBP, LEAP2, LECT2, LEPR, LPA, MASP1, MASP2, MBL2, NR1H4, NR1I3, ORM1, ORM2, OSGIN1, PGLYRP2, PROC, RBP4, SAA1, SAA2, SCTR, SERPINA3, SERPIND1, TFR2, THPO, TMPRSS6, VTN
Column: 41598_2025_1680_MOESM1_ESM.xlsx-Sheet4-Unnamed_5

Genes (379): ACO1, ACTA1, ACVR1B, ADIPOR1, ADIPOR2, ADM2, ADRB1, AEN, AKT1, AKT2, AMELX, AMH, AREG, ARG2, ARRB1, ARTN, AVPR2, BECN1, BIRC5, BMP2, BMP3, BMP4, BMP5, BMP7, BMP8B, BPHL, BPIFA1, BPIFA2, BPIFB1, BTC, CACYBP, CALCA, CALCB, CAT, CCK, CCL15, CCL20, CCL24, CCL25, CCL26, CCL28, CCR3, CCR9, CCRL2, CGA, CGB2, CGB3, CGB8, CHP1, CHP2, CMTM1, CMTM7, CORT, CRABP2, CRIPTO3, CSPG5, CST4, CTSE, CXCL1, CXCL14, CXCL17, CXCL2, CXCL3, CXCR3, DAXX, DEFA1B, DEFA4, DEFA5, DEFA6, DEFB103B, DEFB104A, DEFB104B, DEFB4A, DKK1, DMBT1, DUOX1, DUOX2, EDN1, EDN2, EDN3, EGF, EGFR, ELAVL1, ERAP2, EREG, ESRRG, F2RL1, FABP2, FABP3, FABP5, FABP6, FABP7, FAM3B, FAM3C, FAM3D, FCGRT, FGF19, FGF20, FGF23, FGF3, FGF4, FGF6, FGF9, FGFR2, FGFR3, FGFRL1, FLT3, FOS, FURIN, GAL, GALP, GALR2, GALR3, GAST, GDF10, GDF15, GDF3, GDF9, GHRH, GIPR, GKN1, GUCA2A, GZMB, HBEGF, HDGF, HFE, HNF4A, HSP90AA1, HSP90AB1, HSPA1A, HSPA1B, HSPA2, HSPA5, HSPA6, HSPA8, HTN1, HTR3C, HTR3E, IFNA1, IFNA17, IFNE, IFNGR1, IFNGR2, IGF2, IKBKB, IL12A, IL17A, IL17C, IL17F, IL17RB, IL17RD, IL18, IL1R2, IL20RA, IL22, IL22RA1, IL23A, IL27RA, IL33, IL33R, IL36A, IL36G, IL36R, IL37, IL7, INHA, INS, INSL4, INSL5, ISG20L2, JAG1, JAG2, JUN, KCNH2, KL, KLRC2, KLRC3, LCN1, LCN12, LCN15, LCN2, LEFTY1, LEFTY2, LGR5, LGR6, LMBR1L, LRSAM1, LTBR, LYZ, MANF, MAP3K14, MAPT, MAVS, MC1R, MDK, MIA, MICA, MLN, MTNR1A, MUC4, MUC5AC, NCK2, NDRG1, NEO1, NFKBIB, NFYC, NLRX1, NOD1, NOD2, NODAL, NOS2, NOX1, NPPC, NPY, NR0B2, NR1D1, NR3C2, NR4A1, NR5A1, NR5A2, NR6A1, NRG4, NRTN, OAS1, OBP2A, OBP2B, OGFR, OPRD1, OPRK1, PAEP, PAK1, PAK4, PAK5, PAK6, PCSK1, PDGFA, PDIA3, PDYN, PF4, PF4V1, PGC, PGLYRP3, PGLYRP4, PIK3CB, PIK3R3, PLA2G2A, PLCG1, PLXNA1, PLXNA2, PLXNA3, PLXNB2, PMCH, PPARD, PPBP, PPIA, PRDX1, PRKCG, PRKCQ, PRLHR, PRLR, PROCR, PSMC1, PSMC2, PSMC4, PSMD10, PSMD11, PSMD13, PSMD14, PSMD3, PSMD6, PSMD7, PSME3, PTGDR, PTGDR2, PTGER1, PTGER2, PTGER4, PTH2, PTH2R, PYY, R3HDML, RAC1, RAC3, RAET1E, RAET1L, RARA, RARG, RBP1, RBP2, REG3G, RELA, RETNLB, RHOA, RLN1, RLN2, RLN3, RNASE7, ROBO2, RORC, RXRA, RXRB, S100A10, S100A11, S100A13, S100A14, S100A16, S100A2, S100A5, S100A6, S100A7, S100G, SBDS, SCGB3A1, SCT, SDC1, SDC4, SEMA3B, SEMA3F, SEMA4B, SEMA4C, SEMA4G, SEMA6A, SEMA6D, SEMG1, SHC2, SKIC2, SLC10A2, SLC29A3, SLC40A1, SLIT1, SLPI, SLURP1, SPINK5, SRC, SSTR1, SSTR5, STC2, STING1, TAC1, TFRC, TG, TGFA, THRA, THRB, TINAGL1, TKFC, TLR3, TMSB10, TMSB15B, TMSB4Y, TNFRSF11A, TNFRSF12A, TNFRSF1A, TNFRSF21, TNFRSF25, TNFSF13, TNFSF9, TPT1, TRIM27, TRPC4AP, TUBB3, TXLNA, TYK2, UCN3, ULBP1, ULBP2, ULBP3, UMODL1, UTS2, UTS2B, VAV2, VAV3, VDR, VEGFA, VGF, WFDC2, XCL1, XCR1, ZC3HAV1L
Column: 41598_2025_1680_MOESM1_ESM.xlsx-Sheet4-Unnamed_6

Genes (34): ADM, APOBEC3A, C5AR2, CCL3, CCL3L3, CMTM2, CSF2, CSF3R, CXCL6, CXCL8, CXCR1, CXCR2, FCGR3B, FPR1, FPR2, IL11, IL1A, IL1B, IL1RAP, IL1RN, IL24, IL6, IL7R, LCP2, OSM, PI15, PROK2, PTGS2, S100A12, S100A8, S100A9, TLR2, TNFRSF10C, UCN2
Column: 41598_2025_1680_MOESM1_ESM.xlsx-Sheet4-Unnamed_7

Genes (63): APOBEC3C, APOBEC3F, APOBEC3G, B2M, BST2, CALR, CD74, CX3CL1, CXCL10, CXCL11, DHX58, FAS, GBP2, HFE, HLA-A, HLA-B, HLA-C, HLA-DMA, HLA-DMB, HLA-DOA, HLA-DPA1, HLA-DPB1, HLA-DQA1, HLA-DQB1, HLA-DRA, HLA-DRB1, HLA-DRB5, HLA-E, HLA-F, HLA-G, IDO1, IFIH1, IL15RA, IL32, IRF1, IRF7, ISG15, JAK2, KIR2DL1, KIR2DS4, LGMN, MICB, MX1, MX2, OASL, PLAAT4, PML, PSMB8, PSME1, PSME2, RFX5, ROBO3, RSAD2, SECTM1, SEMG2, STAT1, TAP1, TAP2, TAPBP, TAPBPL, TNFSF10, TRIM22, TYMP
Column: 41598_2025_1680_MOESM1_ESM.xlsx-Sheet4-Unnamed_8

Genes (30): ANGPTL5, BPIFC, BRD8, CCL1, CCL14, CRH, CRHR1, CSH2, DEFB112, DEFB119, DEFB121, DEFB127, DEFB134, DEFB135, DEFB4B, EPPIN, FGF11, FLT3LG, GPER1, IFNA10, IFNA13, IFNA16, IFNA7, IFNA8, IKBKG, LALBA, NR2E1, PIK3R2, RABEP2, RNASE3
Column: 41598_2025_1680_MOESM1_ESM.xlsx-Sheet4-Unnamed_9

Genes (75): AGER, APOBEC3H, BACH2, BLNK, CARD11, CCL19, CCL5, CCR10, CD19, CD1A, CD1C, CD22, CD247, CD48, CETP, CHIT1, CIITA, CR2, CSK, CX3CR1, CXCL13, EBI3, EED, ESR2, FGF22, GDF7, GHRL, GRB2, HLA-DOB, IFNLR1, IKBKE, IL12RB1, IL16, IL21R, IL22RA2, IL4R, INPP5D, INSL3, IRF5, ISG20, ITGAL, LCK, LCNL1, LTB, LTB4R, LTF, MMP9, NCOR2, NFATC2, NR1H3, PDIA2, PIK3CD, PLCG2, PNOC, PPP3CC, PRKCB, PTGDS, PTK2B, PTPN6, RASGRP3, RBP5, S100Z, SEMA4A, SH3BP2, SOCS1, SSTR2, SYTL1, TAFA4, TNFRSF13B, TNFRSF13C, TNFRSF4, TNFRSF8, TNFRSF9, TRAF3, UCN
Column: 41598_2025_1680_MOESM1_ESM.xlsx-Sheet4-Unnamed_10

Genes (63): ACKR3, ACKR4, ACVRL1, ADCYAP1R1, BMP1, BPI, CCN3, CDK4, CMTM3, CNTFR, CTF1, CYSLTR2, DEFA3, DEFB107B, DLL4, ELANE, ELN, ESM1, FGF10, FGF13, FGF16, FGF18, FGFR1, FYN, GDF11, GDF6, HSPA1L, IGF2R, IL11RA, IL17D, IL20RB, IL34, INHBB, LRP1, LTBP4, MARCO, NFATC4, NGF, NPR1, NR2F1, NTF3, OGN, OXT, PGF, POMC, PRTN3, PTH1R, PTN, RBP7, RXRG, SDC2, SDC3, SEMA3E, SEMA6C, SHC1, SLIT2, TAFA2, TGFBR3, TMSB15A, TNFRSF19, TRH, VEGFC, VEGFD
Column: 41598_2025_1680_MOESM1_ESM.xlsx-Sheet4-Unnamed_11

Genes (109): A2M, ACKR1, ADIPOQ, AKT3, ANGPT1, ANGPT4, ANGPTL2, ANGPTL4, ANOS1, ANXA6, APLNR, APOD, BMP6, BMP8A, CALCRL, CCL11, CCL21, CCN1, CCN2, CMA1, COLEC12, CSF1, CSRP1, CTSG, CXCL12, DES, EDNRA, EDNRB, ENG, F2R, FABP4, FGF1, FGF12, FGF7, FLT1, FLT4, GDF5, GFAP, GLP2R, GNAI1, GPI, GREM1, GREM2, GRP, HDAC1, HDGFL3, HGF, IGF1, IL1R1, IL3RA, INHBA, ITGAV, KDR, LEP, LIFR, LTBP1, LTBP2, NGFR, NOS1, NOX4, NPR3, NR2F2, NR3C1, NR4A3, NRP1, NRP2, OLR1, OSMR, OXTR, PAK3, PDGFB, PDGFC, PDGFD, PDGFRA, PDGFRB, PDGFRL, PENK, PLXNA4, PLXNC1, PLXND1, PRL, PTGER3, PTGFR, PTHLH, RARB, ROBO1, RXFP1, S1PR1, SCG2, SEMA3G, SEMA5B, SEMA6B, SHC4, SLC22A17, TAFA1, TAFA5, TEK, TGFB3, THBS1, TIE1, TLR1, TNC, TNFSF11, TNFSF12, TNFSF4, TPM2, VCAM1, VIP, VIPR2
Column: 41598_2025_1680_MOESM1_ESM.xlsx-Sheet4-Unnamed_12

Genes (39): ANGPTL6, BTK, CAMP, CCL17, CCL22, CD40, CD72, CD79A, CD79B, CD8B, CXCR5, DEFB124, GH1, GMFG, HCST, HLA-DQA2, HTR3A, IGL, IL23R, IL2RA, IL2RG, IL4, IRF3, LTA, NFATC1, NFKBIE, NPPA, PSMD4, PSPN, RELB, S1PR2, SOD1, SYK, TEC, TMSB4X, TNFRSF17, TNFRSF18, UBXN1, VAV1
Column: 41598_2025_1680_MOESM1_ESM.xlsx-Sheet4-Unnamed_13

Genes (107): ADA2, ADAR, ADRB2, C3AR1, C5AR1, CCL13, CCL18, CCL2, CCL23, CCL4, CCL4L2, CCL7, CCL8, CCR1, CCR4, CCR8, CD14, CD1B, CD1D, CD1E, CD209, CD28, CD4, CD86, CDH1, CMKLR1, CMTM8, CRIPTO, CSF1R, CSF2RA, CSF2RB, CTLA4, CTSB, CTSL, CTSS, CXCL16, CXCR4, CYBB, CYSLTR1, FCER1G, FCGR2B, FCGR3A, FGFR4, FGR, HCK, HMOX1, ICAM1, ICAM2, ICOS, IFI30, IL10, IL10RA, IL12B, IL12RB2, IL15, IL17RA, IL17RE, IL18R1, IL18RAP, IL21, IL5RA, IL6R, IRF9, ITGB2, KLRC1, KLRC4, KLRD1, LILRB3, LYN, MAP3K8, MMP12, MR1, MSR1, NFKB1, NFKBIA, NR1I2, PIK3CG, PIK3R5, PLAU, PLAUR, PLXNB1, PPARG, PTAFR, PTPRC, RASGRP1, RETN, RIGI, RNASE2, S100B, SEM1, SH2D1B, SLC11A1, SOCS3, SPP1, STAT3, TK2, TLR7, TLR8, TNF, TNFAIP3, TNFRSF1B, TNFSF13B, TNFSF14, TNFSF18, TNFSF8, TYROBP, VIPR1
Column: 41598_2025_1680_MOESM1_ESM.xlsx-Sheet4-Unnamed_16

Paper: PMC12130252
